Paper: PMC7734279
Source: Rummagene, which extracts columns of genes from supplementary tables. Genes are given as human symbols even where the study used another organism, and not in the table's order.

Column: Table_2.xlsx-Sheet1-OVERLAPhigh
Caption: genes and PD-L1low (559 over-expressed genes) GBMs were subjected to KEGG enrichment analysis ( **Table S2**)  Click here for additional data file
Genes (798): PCK2 UGCG BTBD19 DNAJC21 CD300LF ERO1A IFITM3 GPR84 KLHL21 CD180 AIRE HAVCR2 GPR157 KLHL6 DPP4 ESYT1 BDKRB1 TMEM106A SEC24D SGMS2 NFKBIZ FBXO32 DYNLT3 ELL2 PKD2 MAN2B1 RPS6KA1 IL4I1 SQOR LCN2 TNFSF15 ECPAS STEAP3 BCL2A1 CD58 CSNK1A1 SAMHD1 ATF3 SLC25A40 HK3 CPD NLRP3 TREML2 CD276 PLXND1 ITGAM A2M CCR2 ECE1 KREMEN1 COL18A1 CTSZ RASSF5 ITGB1 BATF3 TRPV2 CHPF2 TGFBI TMEM127 MFSD1 ITPRIPL2 RNF19B MLKL APOL1 PIK3CD TULP2 GJB3 CAB39 VIM TRIM44 PTPN1 B3GNT5 ZNF503 VAV1 NXF3 DUSP5 EPHA1 ITGB3 SPTY2D1 RASA2 NMNAT1 SYT12 LIMK2 ZFYVE28 GPA33 SPI1 TMEM154 PTGES RREB1 GBA1 KLF16 CORO1A LIPN SFT2D2 CD300A LILRA6 SCMH1 CAST CDV3 ANXA2 RGS19 MVP BLVRB NCF1 DUSP3 CASP4 NDRG1 SNX9 RRAGC CLEC5A IGFBP3 ADAM10 LRP10 RUNX2 KDSR PTPN6 KYNU TMEM71 DUSP6 NIPA2 CSF2RB CCIN RILPL2 CEBPD IFI30 VDR SNX8 SYNPO CYP2S1 USP53 CCPG1 CD83 PLEKHN1 LPXN FNDC3B SPP1 MNDA HPS3 BNIP2 CTSA NFKBIA TLR1 UTS2 DNAJC13 G0S2 MAFK IL22RA1 SLC4A7 MSR1 PPTC7 SLAIN2 SOAT1 ELOVL6 GFPT2 CARD6 LAIR1 CCL22 CLEC7A TAGLN2 IL1A FAS SH3BGRL3 GCLM BCL10 RPS6KA4 LIMS1 CTSL IFNGR2 CFLAR SH2D3A CD226 EEIG1 KLHL36 ARHGAP30 EEA1 CAMK2N1 NRP2 TNFRSF12A ITGB2 PRKAA1 MCL1 NADK CYLD ADPRH GNA15 FZD5 SNX10 PTPN9 PLS3 SAMSN1 IL10RB PGM2 MAPKAPK3 SLC35E1 ATP6V1B2 TNFRSF10D LCP2 ARID3A BMP2K HSPA5 EDEM3 ALDOA HOMER2 PTPN2 NLRC4 UTP3 CD151 CD68 NIBAN2 CSTA FPR2 GBP2 LOXL3 ZBTB7B RAB20 SPN MCFD2 PTX3 MAPKAPK2 NFAM1 C2CD2 QSOX1 ADAM12 BDKRB2 ACAP1 MCUB MSN STK10 MAPK13 NCEH1 FERMT3 ICMT DOCK8 ALOX5AP PRDM1 S100A9 OTULIN PLOD2 SLC35C1 CAPZA1 DAPP1 IL4R KCNK6 LY96 CD46 ARHGAP29 SLFN5 TMBIM1 MT1H TACSTD2 CLCF1 ETF1 SASH3 PARVG GXYLT2 CCL2 TRPS1 MANBA SERPINA1 MAP2K3 CD86 SPOCD1 ARPC1B CLIC1 ALPK1 B2M TMOD3 CASP8 DYRK3 TRPM2 LY75 UPP1 C3AR1 ARF6 FCGR2A TRIB1 ACP3 PTPN7 ENO1 THBD FAM114A1 HRH2 FKBP15 ITGAX NUFIP2 DNAJC22 CYP1B1 TWF2 ERLIN1 SLC31A1 CA12 NCF4 GRN CD4 CLEC4D GYS1 ARID5B SIRPB2 PI4K2B STAB1 NFKB2 ARHGAP15 PLAU CTBS IFFO2 SMAD1 RIPK3 TNIP1 KHNYN SACK1F SSH1 TPST2 NRP1 RELB MYADM SIRPD ITGA5 GPR160 PAX8 CHST2 NUAK2 CHM EXT2 GNS KDM2A BET1L OSMR CYBB SLC10A6 SERPINB9 MAN1A1 RDH10 SPATA13 PLEKHO2 ZYX GMPPB ST3GAL1 CAVIN1 TBC1D1 HCLS1 TIPARP ICAM3 IRAK2 ATP1A1 TLR6 ESYT2 DIPK2A DOCK2 ARSJ ZNF600 TXNRD1 PARP15 GUSB SPRED3 B4GALT1 C1S PLXDC2 SLC25A43 TCAF2 SOCS3 GBP1 PRDX6 DPYD FAM78B NBEAL2 SEMA4B CAPG RBMS1 FMNL1 UBE2Z AFF1 SRGN FCGBP CD300E SIRPA MYCBP SAT1 LILRB3 SRD5A1 GRB2 PARP4 SIGLEC9 SLC2A3 TNFRSF1B RRAS CTSC GPR65 SUSD6 MT2A ANO9 PALM2AKAP2 SLC39A8 ACSL5 C6orf141 FOSL2 JPH1 TLR2 MAN2A1 PIK3CG ARSD RASGRP4 SIGLEC5 PLA2G15 MYO1F SLC25A24 TNFRSF14 RNASE2 NCF2 FCER1G METRNL SLAMF8 LAPTM5 SLC16A3 ERI1 TUBA1C IL1RN SERPINE1 ELK3 PAPPA PDE12 SLC4A1AP NOD2 STK40 CDCP1 COL8A1 RHBDF2 NAA50 HBEGF LIF PLP2 HS2ST1 CYBRD1 CISH LTBP2 TYMP TMED7-TICAM2 SPINT1 NECTIN4 IFNAR1 CLIC4 DCBLD2 HSD3B7 PAM MICAL2 ARL11 PTPRC NT5E IGF2R TFEC KRT23 TES HIPK3 RAI14 TNFRSF10A DRAM1 CP DGKA SLC46A2 LDLR PDIA3 CTSD SIAE SLA GPI TCIRG1 TC2N LYN EDEM1 S100A4 TM6SF1 RFTN1 AFP PMFBP1 NFE2L3 PLEK GSDME RELT PLCG2 CD40 SETX PTPN12 FBLN7 CD300LB IL7R VCL EHBP1L1 NPC2 GBE1 SYTL2 COLGALT1 ALOX5 FAM3B PCSK5 ADAP2 IL36R MALT1 PIK3AP1 PUM3 TRPM7 BTK SEC61A1 JUN CAMK1 TNFAIP8 SERTAD1 SRF MGAT4A IPPK PPP1R15A NMI NRBF2 CD2AP CNTNAP3 MYO1G RAB11FIP1 WDR44 LAMB3 RNF24 TLR9 GSAP CCR1 STARD4 LTB KLF6 HIVEP2 PHF11 ARHGAP45 BHLHE40 HK1 RNASE3 ABL2 PRPS2 NOCT EPCIP DDR2 PITPNM1 POLD4 SERPING1 SLC41A2 PRKCD CD33 ERMAP STAT6 CALHM2 DERL3 RCAN3 NPAS2 ISG20 STBD1 ZNRF2 PPP1R3B WDR1 TMPRSS15 STX11 TMEM43 TMF1 IKBIP CNN1 RFFL ARAP1 TOR1B PIK3R5 IRGM MAFG NOM1 SIPA1 HEXB FUT4 SLC15A3 IRAK1 CPA4 JAK2 BACE2 HPSE ADCK2 CAP1 PPM1M AHNAK2 CLDN1 CYFIP1 TRIP4 P4HA1 C5AR1 FPR1 PFKL IRF1 NPC1 PRRX1 GPRIN3 IL18R1 ADAM8 WDFY4 AKAP12 CD80 CD300C PDCD1LG2 TNFSF8 LAP3 SPPL2A GPRC5A RNF133 NCKAP1L RNASET2 CIDEB TUBB6 LHFPL2 PIK3R6 STAT5A SLC25A25 SBNO2 ATP11C ABCA1 UBD APEX2 RASSF8 ZBTB38 GCH1 BCL3 IL1B LAT2 SNTB2 ULK4 HSPA1A AQP9 IL32 TNFRSF9 CLDN23 RAC2 PYGL PRF1 TMEM51 NFE2L2 CATSPER1 LMAN1 ST8SIA4 ATL3 HMGCL MBD2 CD164 NEDD9 OTUD4 EVI2B LRMDA TGOLN2 IL17RA PROS1 TLN1 SUCNR1 NAMPT CHI3L2 ITGAL MKNK1 OSTF1 LCP1 UBASH3B CYTH4 REL KCNK13 EAF1 HCST SLC49A3 BCAT1 KCNQ1 DSE PTP4A2 NIBAN1 USP12 BACH1 SLC11A1 MAFF DCUN1D3 CMTM6 UAP1 SEC24A ICAM1 SOD2 ATP2A3 SEL1L3 SMS CD274 IQGAP1 C5orf22 PCSK1 PSD4 SLC2A5 GNA14 RNF149 KLF5 SLC43A3 PLAUR IFRD2 FCGR1A DENND2D PLEK2 HFE NRIP1 HAPSTR1 TIPE3 RBM47 C1R ELF1 ANXA1 STAT3 TNFAIP2 P3H2 LTBR SLC66A1 ALPK3 VEGFC MGAT1 FLNA TMEM140 MGAT4B PTGER4 SIGLEC11 ERP29 FGR ADAMTS1 EMP1 ACOT9 NFKB1 RPS6KA3 M6PR CD37 RCAN1 RAB27A ATP13A3 ATR STT3B CACNA2D4 CXCL1 KIF16B GGCT SLC25A37 PANK2 CTSB MTF1 TNFAIP3 GALNT2 B3GNT2 ARHGAP26 PLSCR1 FOSL1 F11R ZDHHC18 SWAP70 AMPD3 IRAK3 SIGLEC7 S100A11 C2 PTPRE SH2D2A TASL CD93 S100A8 VSIG4 LACTB SQSTM1 LOX PIGG ITGA4 DENND3 DOK3 MGAT2 CD163 CYTIP DUSP4 CHI3L1 ADAM28 GCNT1 MFHAS1 IL1R1 PSAP PFKFB3 CSF3 SLC30A1 GALNT4 RIC1 RASSF3 CTSS SLC25A19 IL6R SIGLEC14 LRRC25 ALDH3B1 DNAJB1 TEC TGFBR2 CD44 MYO1E MYOF SLC9A1 VPS18 HK2 TIFA CRYZ PLK3

Column: Table_2.xlsx-Sheet1-OVERLAPlow
Caption: genes and PD-L1low (559 over-expressed genes) GBMs were subjected to KEGG enrichment analysis ( **Table S2**)  Click here for additional data file
Genes (515): ZFP30 DPH7 MCRIP1 MYT1 KY ERI3 SGF29 TRAF4 SF3A2 LSM2 ABAT GAL3ST3 SHD TOX3 HMGN3 GPSM1 MRPL48 CPAP PEX39 PLD6 RPAIN CDC34 SPIN3 SOX8 CWC15 CADM2 LYRM4 PEBP4 ZNF174 GPR19 GDF10 MDFI GSG1L NOL12 BANF1 ZCCHC18 COL9A2 ZNF423 C22orf39 EIF5AL1 CCDC28B LSM7 HIP1R EFNA2 PYCR1 SENP8 ZNF775 SNRPA GDF11 SIRT2 GDPD1 TRIM16 GADD45G ZNF285 CASK FIBIN NUDT11 PRCC WDR83 HIRIP3 H2AX ATCAY SIRAL1 PTOV1 LSAMP FAM110B VANGL2 MANBAL LYSMD1 MXD4 FLRT1 THYN1 CBLN1 SPSB3 DEAF1 LIMD2 ZCRB1 CDO1 SPON1 BTBD17 HMGB1 PPP1CC PLAAT1 TIGD1 COX4I2 ZBTB12 GATA5 KLF12 RNASEH2C BCAN NPW TMEM145 RUNDC3A GRID2 SKA2 PURG SMDT1 GET3 DSEL SOX3 ZBTB3 SALL3 VPS72 GLRX5 ATXN7L2 ZSCAN2 MORN4 RIC3 AFAP1L2 DGAT1 PMS1 BTNL9 VIPR2 SOX4 NTM IGSF5 ZNF202 CCL25 PCGF2 OLIG2 LOC728743 APCDD1 ZNF493 EEPD1 TRAPPC6A CNTN1 TNR PDX1 SUSD4 NELFE NT5C ANAPC7 MMD2 GSTA4 ANKRD23 CENPT SAMTOR RAB33A MED11 CHD7 CNTN3 CCND1 CRIP3 NCOA5 GLCCI1 PSME3IP1 CYP27C1 SNX32 GPS2 TIMM13 ABCC8 ZNF675 APBB2 NUTF2 NAA38 GPSM2 CFAP20 GPR17 RBM4B HOXA13 RTKN TERF2IP MYLK2 ZFP14 OLIG1 MARCKS BKGD ZNF785 CHMP6 VAX2 KIAA1549 C17orf100 SCHIP1 HIF3A VPS37D RGS9 MIXL1 EIPR1 TMEM59L ZNF879 ZSCAN16 KIF3A PGBDF GPM6A ASCL1 SMARCB1 SCN3A CSMD3 CUEDC2 DMRTC1 LRFN1 ZNF253 NAXE ZNF624 NRXN2 MXD3 C19orf25 MNAT1 ARVCF SFT2D3 GTF3C6 TFAP4 C3orf70 YJU2 KCNRG MAGEF1 GPS1 EPN2 TEX10 RASL12 EVL SEZ6L BEX4 PRH1 OPCML AXIN2 UNK TAS2R20 PAFAH1B3 NDUFB9 MRPL58 EPHB1 COX6A1 FAM8A1 SNTG1 ACOT8 ZNF69 DNASE1L3 USP43 MED27 SAMM50 COX18 PHYHIPL PSPC1 LYRM7 PFDN2 AMOTL2 VMA12 ICA1L FERMT1 NHLH1 TSPAN7 SGK3 LRRN1 ZNF492 TPTE2 SRR ANKRD13B RFTN2 PHB2 SGTA PHC1 TIMM8B RPSA RAMP2 DCAF7 PCDH7 NLGN2 LINGO1 TCF7L1 PODN RPS6KL1 POLR2F ADGRB1 ZNF556 DNASE1L2 PDE6D PLEKHJ1 CLNS1A NXN CXXC4 FHL1 SCAND1 MRPL38 XTBD1 HOXD8 ATP6V1B1 NOG ACTR1A RAB11B TAFA5 HRK NUDT10 ZNF649 ERH CKB NUP35 DNAJC18 MKS1 RASL10B NXPH3 SYCE2 ATP6V1E2 KCNIP2 FHIT CENPV TOMM22 DZIP3 NCAM1 PLPP7 CRYAB GPR85 DPH1 PSAT1 HNRNPA1 SLC5A12 DXO HDIP1 NANOS3 MATCAP1 CASC3 PID1 ZNF491 ECSIT SIX1 CNRIP1 BOLA1 OR4N2 TRMT5 KLRC3 ADAMTS17 ATP5IF1 VPS25 RRM2 LRRC4 CDH20 BCCIP ZNF133 SUSD5 ACVR2B ATP5MG RHBDL3 METTL5 LIG3 UBQLN4 ZNF681 IGLON5 ZFP37 FAM181B TFDP2 C17orf75 USP22 HSD11B1L SENP3 MIF4GD MLN SNRPF SMOC1 MRFAP1L1 MRPL30 SOX12 ASB13 RNFT2 ARL16 STARD10 ZNF529 MMP15 KLHL22 HSPE1 RPP21 RAC3 WDR17 PCSK2 KLHDC3 NKAIN4 ZNF709 USP11 HOXA2 BEX1 PPP2R3B TBKBP1 RCOR2 ZDHHC22 DIPK1B XRCC4 SCNM1 C2orf68 ERBB3 ANAPC11 ZNF429 ADGRA1 ZNF627 CTU2 NKD1 CACNG7 SNN INO80E CSPG5 LLGL1 DISP3 SMARCE1 SYT15 TMEM132C NKAIN3 CHCHD6 SUMO1 TCF12 PCIF1 ACAT1 ANP32A MRPL10 CLEC4F MRPL27 CDHR1 ATOH8 PRR3 SCLT1 SNAPIN TMPRSS5 PATZ1 DGCR6 AURKB PABPC5 RPSA2 RBM4 ERO1B GDI1 HCFC1R1 SLC16A9 CD300LG CDH10 BRSK2 TAF6L TSEN15 DRP2 FOXL2 LHX1 SHF MEGF11 ZFP2 CBX2 KCNQ2 ZNF527 GABBR1 ELOB GABARAPL2 BCHE KBTBD3 VPS26B EPHB3 MEX3A ISL2 SHLD1 NEU4 MKRN3 NPDC1 NDUFA12 RNF5 ING4 SPAG7 GSX1 AKNAD1 SLC1A7 ZNF286A ITM2A KANK3 PLA2G6 IFT27 DDHD2 LRP6 SNX22 PODXL2 EFCAB7 MRPS26 GRK6 ROMO1 OSGEPL1 ZNF177 SARS2 C20orf203 ATP13A5 MASP1 ZNF91 ALDOC EBF3 PIK3R2 TSHZ1 DTD1 H2BW2 ARHGEF9 PPOX TRO SPPL3 SUMO2 GPHN STRADA GPR173 ESS2 C11orf71 TRUB2 VPS28 ERAL1 IRX2 DSCAML1 GLOD4 CHST9 ARMCX1 KLRK1 RUFY3 SDR39U1 UBB NOVA2 PDE10A MMP16 NKX2-2 PCMTD2 ZNF517 PPP2R5D DYNLRB1 ATP6V0A4 TSPAN3 CSRNP3 SIM2 KIAA1755 HES6

Column: Table_3.xlsx-Sheet2-Macrophages
Caption: Twenty-six types of immune cells with corresponding gene signatures were utilized for analyses ( **Table S3**)  Click here for additional data file
Genes (33): CD84 CXCL5 CD163 CD68 MSR1 GPC4 DNASE2B SULT1C2 MARCO SCG5 COL8A2 CHIT1 PTGDS SGMS1 BCAT1 ATG7 APOE CHI3L1 CLEC5A SCARB2 CTSK CCL7 ME1 MS4A4A CYBB FDX1 ANOS1 FN1 GM2A COLEC12 PCOLCE2 RAI14 EMP1

Column: Table_3.xlsx-Sheet2-M1
Caption: Twenty-six types of immune cells with corresponding gene signatures were utilized for analyses ( **Table S3**)  Click here for additional data file
Genes (32): CCR7 IL15 CD86 IDO1 CCL18 PTX3 TNF CXCL11 CCL4 CXCL8 KYNU FCGR1A CCL5 IL12A IRF5 TLR4 IRF1 IL18 CXCL9 CCL3 CXCL10 CCL2 IL23A STAT1 IL12B MMP9 IL6 CD40 CXCL16 TLR2 CD80 IL1B

Column: Table_3.xlsx-Sheet2-M2
Caption: Twenty-six types of immune cells with corresponding gene signatures were utilized for analyses ( **Table S3**)  Click here for additional data file
Genes (50): IL17RB GATA3 MMP2 CCL17 MARCO IL4 MRC1 MSR1 TGFBR2 CD14 ADORA3 RGS1 FCER2 CCL22 IL4R CCL1 STAB1 FN1 NOS2 IL1RN CD200R1 CCL24 SOCS3 SPP1 CCL18 SOCS1 IL13 CXCR2 CCL4 STAT3 ARG1 MMP12 CCL13 IRF4 CXCR1 F13A1 CCR3 TGFB1 ALOX5AP MRC2 NR3C2 SMAD2 IL10 CCR2 CD163 TGM2 ID3 CXCL14 ALOX15 MMP1

Column: Table_3.xlsx-Sheet2-CD8_T_cell
Caption: Twenty-six types of immune cells with corresponding gene signatures were utilized for analyses ( **Table S3**)  Click here for additional data file
Genes (36): RBM3 ARHGAP8 CD8B ZFP36L2 TMEM259 PF4 FLT3LG PRF1 LEPROTL1 TLE5 SLC16A7 ZEB1 ABT1 ZNF22 ZNF609 CAMLG SRSF7 KAT6A TMC6 GZMM CD8A VAMP2 PPP1R2 DNAJB1 HAUS3 TBCC THUMPD1 PRR5 GADD45A ZNF91 APBA2 KLF9 TSC22D3 CDKN2AIP SF1 LIME1

Column: Table_3.xlsx-Sheet2-Tcm
Caption: Twenty-six types of immune cells with corresponding gene signatures were utilized for analyses ( **Table S3**)  Click here for additional data file
Genes (34): STX16 POLR2J2 USP9Y KLF12 PCNX1 CDC14A KMT2A MAP3K1 ATF7IP PCM1 SLC7A6 DOCK9 HNRNPH1 NEFL IFT38 CREBZF TRAF3IP3 PHC3 FOXP1 AQP3 ATM FYB1 TIMM8A INPP4B CASP8 ST3GAL1 REPS1 PSPC1 TXK NFATC3 CEP68 CYLD SNRPN RPP38

Column: Table_3.xlsx-Sheet2-Th1
Caption: Twenty-six types of immune cells with corresponding gene signatures were utilized for analyses ( **Table S3**)  Click here for additional data file
Genes (26): CSF2 APOD LRRN3 SGCB GGT1 LTA HBEGF CD70 DUSP5 CD38 IL22 IL12RB2 BTG3 LRP8 ATP9A CCL4 EGFL6 DGKI BST2 CTLA4 ZBTB32 IFNG DOK5 SYNGR3 DPP4 APBB2

Column: Table_3.xlsx-Sheet2-Tfh
Caption: Twenty-six types of immune cells with corresponding gene signatures were utilized for analyses ( **Table S3**)  Click here for additional data file
Genes (32): SLC7A10 ZNF764 POMT1 LDLRAD4 TSHR MYO7A SMAD1 SIRPG KCNK5 PASK H4C12 ELAPOR1 PDCD1 B3GAT1 SH3TC1 CDK5R1 MRTFB PVALB CHGB CHI3L2 PTPN13 ST8SIA1 CXCR5 CXCL13 THADA STK39 TOX HEY1 ICA1 MAF MYO6 MAGEH1

Column: Table_3.xlsx-Sheet2-eosinophils
Caption: Twenty-six types of immune cells with corresponding gene signatures were utilized for analyses ( **Table S3**)  Click here for additional data file
Genes (30): TRMO THBS1 KCNH2 HRH4 RCOR3 CCR3 SIAH1 ABHD2 KBTBD11 CLC THBS4 PTGDR2 H1-2 ADGRE1 CD101 IL5RA TGIF1 CAT CYSLTR2 ACACB SMPD3 RNASE2 MYO15B GALC TKTL1 SYNJ1 TIPARP RRP12 EPN2 HES1

Column: Table_3.xlsx-Sheet2-NK_cell
Caption: Twenty-six types of immune cells with corresponding gene signatures were utilized for analyses ( **Table S3**)  Click here for additional data file
Genes (28): XCL1 MCM3AP PSMD4 FZR1 MRC2 ZNF747 FUT5 FGF18 ADARB1 ATL2 ZNF205 SPN XCL2 PRX PDLIM4 PPP4R3A TINAGL1 LDB3 IGFBP5 MAPRE3 ALDH1B1 TBXA2R CDC5L ZNF528 SLC30A5 BCL2 NCR1 TCTN2

Column: Table_3.xlsx-Sheet2-Tem
Caption: Twenty-six types of immune cells with corresponding gene signatures were utilized for analyses ( **Table S3**)  Click here for additional data file
Genes (13): GDPD5 DDX17 FLI1 MEFV TRA NFATC4 AKT3 CCR2 TBCD EZR TBC1D5 EWSR1 LTK
